Source: Rummagene, which extracts columns of genes from supplementary tables. Genes are given as human symbols even where the study used another organism, and not in the table's order.

Genes (12): DSP, AR, SFN, CDK1, ZBTB16, PHGDH, ERBB2, LRRK2, ESR1, EEF1A2, SOX2, CFTR
Column: 43141_2021_Article_134.nxml--Gene_symbol
Caption: hub genes. Connectivity degree values of more than 34 were considered hub genes (Table **5**)  List of hub genes and value of the degree of connectivityESR1ARLRRK2CFTRZBTB16ERBB2EEF1A2DSPCDK1PHGDHSFNSOX2

Paper: PMC7979844
